Paper: PMC11146596 (part 4 of 4)
Source: Rummagene, which extracts columns of genes from supplementary tables. Genes are given as human symbols even where the study used another organism, and not in the table's order.

Column: Supplemental_Table_S2.xlsx-Genes_Cluster_1-5-Unnamed_9
Genes (784): CLCC1, RPLP1, RALB, SANBR, HAPSTR1, KCTD1, TATDN1, PSMB1, MTA3, TINF2, PTTG1, SLU7, MARVELD1, CENPC, NSMF, TANC1, MFN2, PRC1, TMEM131L, TIMM8B, ANAPC15, KLHDC4, ZSCAN25, CDC7, NUCKS1, FBH1, KAT5, ZBTB6, DHX34, GPATCH3, GPR39, MAP1B, MLLT10, CUL4B, PAIP1, DOP1B, UBE2E1, DCK, ARPC2, QRSL1, AGBL3, RNF170, REV3L, RNF145, ARPC1A, RCN1, EMX2, GNAI3, DNTTIP2, KRABD4, CDT1, ZIK1, ACTN2, ARPC3, KLF3, SLC60A2, REXO2, ZNF395, SEPHS1, WRN, C4orf51, C8orf82, ZSCAN30, ARHGAP4, UBE4A, RPS21, CTHRC1, MTNAP1, HMBOX1, SIN3B, ZNF138, RNF138, TMX3, ACOT2, ASXL2, SYF2, PWWP3A, NAF1, VPS37A, PLK2, ZC3H18, TPM3, YWHAQ, TOR1AIP1, THBS1, UNG, IFT88, DDHD1, NCBP2, CNOT2, HSPA8, CPSF3, CACNA2D4, PPP2R1A, ENPP1, DMAC1, RBBP7, RPF2, ZNF727, CASD1, SUPT16H, SMAGP, FNIP1, EIF4EBP2, KDM6B, TLNRD1, NADK2, OSBPL3, NEMP1, ZNF254, CYB561, IGF2BP1, PAG1, CLTCL1, KPNA4, TRIAP1, GMIP, TGIF1, DUSP4, CNKSR3, ENOX2, WDR13, FAM32A, PPP2CB, ADAR, RAB32, KBTBD7, FAM76B, GLTPD2, RNF217, UBAC1, PTP4A1, SIAH1, CAMK2D, RB1, RSAD1, SMNDC1, ACBD3, S1PR1, UFSP2, SYNJ2, DCBLD1, FARP2, RAB5C, PLEKHO1, COX8A, PUDP, ZNF777, COQ3, UBE2V2, SALL1, RGS12, ALG1, SNX33, NUFIP2, IFNGR2, KIFC1, ZNF180, MTMR2, COG3, EIF4ENIF1, CYP46A1, NPL, HDGF, RAP2A, CHMP4B, MTG1, ZEB1, ZNF362, ZNF26, VMA12, RCOR3, STX4, CSNK2A2, LAS1L, GOLGA8A, TMEM97, SHMT2, PI4K2B, CDKN2AIP, TOP2B, BTG3, TBC1D16, EIF2B1, PURB, SLC35C1, NOCT, ARHGEF1, NRP2, CD58, SPART, EIF1AX, TRIM26, ATP6V1H, DSG2, FAM89A, KIN, BMERB1, EGFL8, PKP2, IFT46, APOLD1, GSDME, SPIN2B, ZNF668, CERS5, ERCC1, GLIS1, DUS4L, NT5C, ATP5MG, KXD1, TICAM2, BTBD19, GABARAPL1, ZFP36L1, TRAP1, PTPN11, MRTO4, TFRC, SUV39H2, TAF9B, NAB1, MRPS15, ZNF41, SERBP1, RSBN1L, SERTAD2, COG2, ADD2, PLEKHG1, SNX3, TRIM58, MAP3K12, LAMA2, SRPX, HDAC6, SCO1, STK16, RBCK1, GXYLT1, ULK1, HSD17B12, HACD1, PIK3C3, GNAS, MOXD1, G3BP2, MBD2, LSM8, BDP1, MEF2A, PPIF, DCAKD, RACK1, RNASET2, ZNF140, CCNB2, PARD6B, CD83, GUSB, BAG3, SCMH1, FAR2, SGK1, PRMT6, DGAT1, IFNGR1, ZNF778, GSR, LZTR1, CNIH3, RBMX, NUDT21, MTHFR, ZNF274, SMC1A, DDX39B, MBTPS1, SEM1, ZMYM4, NRIP1, BRD9, FOSL2, ZNF430, MRFAP1, ZNF703, PAK1, NOP2, EIF3H, OSBPL10, MYBBP1A, SOCS6, NAP1L1, TBC1D24, TATDN3, CPLANE1, ADAM12, ARMC1, GDPGP1, UQCR11, SLC12A2, NRM, GOPC, EIF4E3, CD44, KCNMA1, ENC1, DHRS3, TAMM41, GON4L, FYRD1, ARMC7, FHOD3, CSTF3, KCTD7, DNAAF8, THEM4, ZBTB21, KPNA3, MYEF2, H2AZ1, CEP41, SERPINB6, KIF2A, TRIM32, STK24, ATR, TBCC, CACYBP, FBXO11, RMDN1, GDI1, PRCC, MPPE1, RPL7L1, ENO3, PLGRKT, XPOT, FABP5, RUFY2, TFAM, ZBTB43, TTC19, LACTB2, ARMCX4, YME1L1, MED19, LETMD1, RFFL, SUMF2, SNIP1, PALB2, TTLL4, CCDC71, ATP7B, MAPK3, USP14, GCC1, BICD1, TOR1AIP2, E2F3, CSRNP2, SLC22A4, SGMS2, POGLUT3, ZNF627, ASH2L, PREB, ARL4C, YJU2B, CBX7, RPS12, GBE1, SFR1, PRDM15, TMEM165, CARS2, TMBIM6, DOK6, C5orf24, WDR46, KLHL8, ARID1A, KIFC3, ST7, RPS23, ZNF789, RALGAPB, ECHDC1, LMO4, FAM133B, TIPARP, IARS1, SATB2, CITED2, SF3B4, LRRC59, VPS4B, RAP1GDS1, ANKRD11, ZNF48, DYRK3, CLN8, HLCS, NDUFB1, UBTF, LENG1, ALG11, TMEM209, DCAF6, METTL25B, OXLD1, ZNF691, NLRX1, RIMKLB, FOXD1, DAGLB, AMZ2, RTF1, SNX5, ANGEL2, PIP5K1A, RB1CC1, ANAPC7, SLC35B3, UBXN8, PDLIM2, TRPM8, MTURN, COA5, YARS1, MTHFD1, ZNF250, PLPP4, RWDD2B, RNLS, CFAP20DC, RBM39, MED1, PAN3, VPS45, PRMT2, TXLNA, LRRFIP2, MCM3AP, ITPR3, RNF2, CD160, CDK18, CTSD, PSMC4, RRP36, TMEM121, TNFRSF10B, ZSCAN21, ANKRD10, BMPR1B, DPF1, MOV10, VARS1, C8orf33, TOP1, WBP2, MXD3, C1orf198, ANKRD13D, TFB1M, HEXIM2, NUP155, UBE2J2, TMEM192, ZNF808, NAP1L4, ABCF1, EFHC1, HGSNAT, SLC66A3, CDK12, ZIC1, SIRT5, PIN4, DLG5, ANKRD50, HNRNPF, AAMP, ZNF24, INSR, CNN3, MED17, DUSP16, HTATSF1, EIF4B, IDH3G, KPNA2, SET, ZNF251, RASSF4, NDUFS5, MRPL18, DTNB, SNX9, ZNF532, CDKN2A, FHIP2B, NSMCE2, DUSP10, CHD7, SPRY2, VBP1, SH2D5, FBXL12, UBE2D2, OCIAD1, LYRM2, FGF2, BOD1L1, STKLD1, RNF213, THAP2, CPEB1, SRSF4, MTDH, SRF, RPS9, TRMT112, PIGC, AP5B1, ZNF284, C10orf88, ANAPC10, SNTB2, BEX4, GINS4, ZNF292, DYNLT2, B2M, BCL7B, LEF1, TRAPPC10, ANKRD17, NUDT22, MAU2, SNRNP48, MAF, ZC3H12C, EPS8, MZT1, IER2, ZNF611, RLIM, AFF4, C16orf95, NR4A2, DTNA, NLE1, SORT1, DPY19L4, HOXC4, ALKBH8, RALGPS1, SMIM29, MRPL58, SLC38A2, YIPF6, RRS1, MRPL57, C1orf74, PPP1R42, AKAP11, CCDC9B, RAB2A, KLHL14, LY6K, ZNF322, GADD45A, PLEKHG5, SFT2D2, HNRNPH2, ZNF442, EFCAB14, SMG7, SPESP1, WAPL, RLF, SHOC2, MAPK7, UROS, TRPS1, RNF167, SHPRH, CFAP410, GPR180, EHF, CMTM3, HSF2, LANCL2, ARHGAP29, LBX2, PPP2R1B, NFXL1, DSC2, C15orf40, NIPAL2, PNRC2, NELFCD, PKNOX1, JARID2, EML2, NCOA2, PICALM, CD164, ZNF385B, WNK1, DHFR, FGFR1, PRPS1, GMPPB, MLYCD, C1orf216, GPX1, CCT5, FZD8, TUSC2, GPN1, IMPACT, TAOK3, CLINT1, NFIB, RECQL5, TOP3A, FUS, RUVBL2, GOLGA8B, SLC71A1, LEMD2, LTV1, CXCL2, VPS54, GMEB1, PRKRA, PHLDA3, PROCA1, N4BP2, SPNS1, RBM4, PIGP, DYNC1LI2, COMMD10, CHEK1, SDE2, SDR39U1, N4BP1, GDI2, CYP20A1, DOCK5, SAR1A, ODAD1, NT5DC2, ZBTB40, TMEM14B, LRRFIP1, SUV39H1, INPP1, HYLS1, MMGT1, NFATC2IP, CCNT2, CRTC3, PRKD2, MIA3, INTS6, TMEM263, BIVM, IPO5, MYL2, USP3, RNASEK, MED18, COG1, NIP7, PEX2, ANAPC4, VDAC2, CYB5A, STARD13, RPL14, CCNT1, TREX1, BTC, RPL39, LZIC, MYL6B, PPTC7, PRPF38B, INO80D, NUMBL, C1GALT1, SH3KBP1, RSL1D1, IFRD1, MALT1, TIMM8A, PAFAH1B3, RPRD2, NAXE, SERF2, PEA15, DUS2, HCFC1, SNRNP40, ARL6IP4, ADAT1, ATP6AP2, HP1BP3, SLAIN2, BMI1, YIPF3, MFSD2B, MPI, RHOBTB3, AP2A1, PYCR2, PPCDC, C1RL, DYRK2, POLM, CEP192, ZNF202, DNMT3B, H2AX, FAT1, TAF2, NOTCH4, LSR, MASTL, RUSC2, DPYSL2, HPS6, GNL3L, GTF2H3, COQ8B, ARPC4, CHUK, IST1, MAPK8IP3, OSTM1, GPATCH2L, SERPINH1, GGPS1, XRCC5, MED14, HUWE1, HEXIM1, TCF25, FCF1, SLC16A9, KDM3B, TMEM187, WSB2, DCUN1D4, TMED2, VPS25, NAGLU, PREX1, CASP6, EPM2A, CDC42EP1, C2orf68, LOC100533997, XPO4, ZNF169, KCMF1, MCCC2, IRF2BP1, DBP, ARHGDIA, DCUN1D1, GEMIN8, ANXA3, GALC, SSH1, ACVR2A, MLH3

Column: Supplemental_Table_S2.xlsx-Genes_Cluster_1-5-Unnamed_10
Genes (1384): DCTD, WWP1, LARP1B, CASP2, PCIF1, GPANK1, FAM120B, ZNF512, RBFA, TP53BP2, PPP1R12A, ZC3H3, NXT2, LEPROTL1, STRN4, ADAT3, PPP1R7, NAE1, MED15, MAP4K4, KRCC1, OSBP, NEMP2, TXNDC5, PIAS2, TMEM42, LRRC37B, MAP2K7, MAST2, MAT2A, WWTR1, CREBL2, CTSO, COL19A1, SRSF11, DPP9, AGO3, CLIC1, SLC6A17, CAD, DNM2, BCL7B, RDX, CD47, RAD52, EVL, DNAJC11, TBC1D14, RIPK2, EIF4G1, HNRNPH1, MCM3AP, GRK5, CRLF3, PTPMT1, DDX20, SECISBP2, MYSM1, TRAP1, PIDD1, CREB5, CLASRP, SUCLA2, COG2, BLOC1S4, KBTBD4, PALB2, PDCD2, ZNF185, TSR1, EXOSC6, APBB3, BMAL1, THEM6, ASPSCR1, TUBA1C, GAPDH, COX10, CENPC, TRIM39, DCPH1, USP53, NCKIPSD, EML4, SKIL, HNRNPA3, EEF1AKMT1, ARFGEF1, YPEL5, CENPS, PNRC1, ZFAND2A, ZNF496, CCNC, TLR9, CTSZ, TMEM242, CDKN2D, USP35, VPS25, TBX3, SLC38A10, DNAAF5, NDFIP1, HNRNPA2B1, MATR3, LSM6, RING1, ERCC1, IPO5, D2HGDH, JAK2, FNIP1, NOM1, HACD1, WDR4, NHLRC2, SLC39A9, NT5DC1, ZBED5, CSNK1G2, PAXBP1, RGS20, RPS19, YES1, ZNF77, SCMH1, LSM14A, SLC39A7, TIMM8A, SLC22A4, DIAPH2, DDX54, PSME3IP1, BICRAL, C18orf32, NSMCE4A, MCM4, DPH7, IGF2R, GSK3B, LCORL, FADD, PAIP1, CDPF1, AIMP2, SUV39H2, ST3GAL3, DDX3X, ITGB3, CTR9, CCN1, RFX1, FAF1, MICALL1, PARN, HMGXB3, MRPS15, FRS3, AQR, BCAR1, NUAK1, MT1E, PLK2, TOR1A, GTF2H5, DNAAF2, TMEM134, WDR74, TMPO, CYSRT1, MEF2A, SGSM3, PARP4, EXOSC3, ZNF706, BACH1, EI24, SIL1, HOMER3, GNAS, ZNF85, TMEM64, TMEM185B, TM9SF1, ADAR, ERCC6, UFL1, LARP1, ZNF143, THOC7, APBA2, DDX39A, ZFP62, KAT6B, RPS7, QKI, PDIK1L, B3GLCT, PPP4R2, ZHX3, LAMTOR1, R3HCC1, CKS2, IRX5, NHSL1, AP1M1, ATG5, TRAPPC10, DNPH1, RFWD3, USF2, NT5C, RHOBTB3, PGAM5, ECT2, SLC3A2, POLDIP3, DAZAP2, ACSF3, COX5A, MRPS24, CSGALNACT2, PTPA, S100A16, BMI1, FAM178B, CPEB1, SQSTM1, CDV3, METAP1, SRCAP, SLC15A4, ZFP36L1, PTPRA, ZNF775, NFKB2, EP300, ZNF555, NOP2, ARHGEF3, PPP3CC, METTL23, B4GALT7, GFER, PRRC2A, IRAK1, VPS52, USP33, CFAP410, BTF3, YWHAQ, MPLKIP, LMNB1, SPG7, COX7A2, TSC22D1, EPS8, NIPBL, CAVIN3, SPRY2, OSGIN2, TONSL, AGAP1, ILF3, ATG16L1, BCLAF1, TRIM65, EYA4, TUBB4B, FRG1, NRP1, ACLY, MADCAM1, MAEA, PHF20, FOXD1, MAPK6, CTHRC1, DERL2, NME6, ZBTB45, CBLL1, PREX1, INTS8, ADNP, VARS2, BRWD1, TTC39C, RPL29, WEE1, PRKAG1, ERCC3, PPIA, THAP1, EIF3J, MSRB3, HTRA2, SOWAHC, USP25, RHOF, KGD4, CASP6, FBXL3, RFX7, KRABD5, KMT5B, REEP3, POLD2, EXOSC4, RNPS1, PGLS, EIF4EBP1, QSOX2, UBR7, CPSF1, IQGAP1, FBXO5, TUBGCP3, KDM3B, PTOV1, MPPE1, TGIF2, TAF5, ZBTB12, HDAC7, PPP1R12C, DUS3L, USP19, RPL15, SNAPC5, RCBTB2, JRK, WAC, KIFC3, THAP7, C17orf58, PNMA1, ZFP91, NUCLEOLIN, VEZF1, PLD1, GARRE1, ZFAND6, COPS9, CHTOP, P3H4, PIM1, CCDC51, SPRY4, MRPL15, RGL2, DPH1, DOCK10, DUSP6, VGLL4, HOXA10, ZFR, CHST3, OGFRL1, LCOR, CUL4A, TGFBRAP1, APOLD1, DDX55, G3BP1, HSPE1, BICD1, UTRN, DDX21, POFUT4, KANSL1, REV3L, LIPT2, JADE1, PAICS, AFF4, GPN2, TMEM223, LPP, WAPL, LPCAT1, FBXL14, TMEM203, ARF6, FLOT1, RALB, E2F7, NEU1, ZIC1, TPM4, FGF5, UGGT1, TXNRD1, ZNF618, RHOA, ELOA, DPYSL2, ARID1A, HMGB1, CSRNP2, NECAB3, PATL1, PPP1R11, ATF1, MANF, TOR1AIP1, VIM, STAG1, GMEB2, PSIP1, EPB41, XPO1, ZNF354A, NR2C1, MBD3, MSH5, TACC1, TTC33, DUSP4, TUBB6, ABT1, KCMF1, DEAF1, DNAJC7, DDAH1, CCNT1, HERPUD1, PNRC2, XPO4, IREB2, TBC1D9, DCTN6, YY1, ATXN2L, SLC20A2, ARAP3, TRIO, CCNK, PYGO2, RRM2, H2AC21, ZNF280D, YWHAZ, NOP16, MRPL23, NOP58, SMAD2, SMARCA4, MLF2, TRIM13, NUP43, WHR1, TMEM250, TIGD7, CTPS1, TARS3, ATP13A1, SLF2, RBM12B, CAP1, RPL6, SENP6, RNASEH2B, DOCK1, NOSIP, CLSPN, UBL3, CDK2AP1, SLC50A1, RNF168, GHITM, ATP6V1E2, FADS2, RASSF8, GPAT4, AGGF1, ZNF581, CKAP2L, RPS28, CCT6A, RNF146, GTF3C4, CYP20A1, RPS16, DENR, GPR39, INTS15, DCLK2, ING2, RPL9, RPL22, TOB2, LRP12, TNPO1, ZC3H4, AFG3L2, RIPK1, TIMM29, TMEM127, AK8, PCBP1, KDM6A, RPL13, UBE2Q2, SMPD4, ARL2, AGK, SPTLC2, ARHGDIA, NAA60, UBE2Z, IRS1, EIF4H, FASN, TEX22, UBE2M, KCNG1, FUS, PTGES3, SLC4A3, BUB3, SOD2, ELOB, DARS1, PSMG3, RGMB, EIF4B, MGAT1, ANP32B, RPL5, UIMC1, ADPRS, KCNIP3, UBE2E3, PRDM2, SUMO3, YWHAE, POLG, PTMA, RPL10A, PRPF3, EIF4G2, NAGLU, CCDC71L, KPNA4, TTC3, NUDT1, RTL6, CDC42BPB, GMFB, AMD1, S100PBP, WDR43, SLC35F6, SLC30A5, SFMBT1, FAM135A, HNRNPR, STK25, IMP3, SETD5, NDUFA10, KNOP1, BRD2, BTG3, UQCC4, CDKN2A, ACVR1, RNH1, CDH2, CYP2R1, ZMAT2, LYSMD4, NT5DC2, E2F4, C1orf216, BCAR3, ABCB9, AGPS, RBBP6, RABGAP1, CDC42BPA, CAST, CLK1, MTMR11, CCT2, UHRF2, ACTR3, BNIP2, YME1L1, RASA1, TRIM28, SACK1D, POLR2D, EHBP1, HSPA12A, ZFP36L2, FOXF2, CDK12, NT5E, MTERF3, EPM2A, FRAT2, N4BP2, HNRNPDL, POLR2L, CSNK1D, DUSP3, TRIB1, SNU13, VPS45, RPS3A, USP36, AOX1, AMZ2, DTYMK, EML1, FAM13B, UBP1, SHC1, SEC14L1, CCNB2, LZTR1, MAZ, CNIH4, RRP8, EP400, RWDD2B, ROMO1, AKAP11, HNRNPH3, NOL10, MZT2B, MCUR1, C5orf24, PPP2CA, ROCK2, UPP1, SMARCD1, HPS4, CHD2, PCNX4, ARID1B, SIAH1, PACS2, RSBN1, MPDU1, EZH2, HSPA4, ANKRD54, POLG2, DSTN, UBQLN2, MOSMO, RPS9, PLEKHF2, XPO7, HDGFL3, UBE2J1, FBXW7, CAPRIN1, TRIM11, LYRM2, MBOAT7, ZBTB2, CCNB1, ING1, MCOLN1, HMGN2, ZMYND11, CLCN7, CD58, MAN2C1, C10orf88, KCTD15, CFL2, TMEM179B, POLB, OSBPL1A, MYDGF, RAB8A, SAP30, XPOT, TERF2, RAB11B, DPM1, SVIL, SRA1, CEBPD, MXD3, BPTF, SLC16A6, YIPF2, CPSF2, PRR3, WASF2, CDKN1B, MCM9, NCBP2, PSMB4, VDAC1, IFI16, PRR12, SDC1, C6orf47, DR1, SPC25, ENO1, CTBP2, DHRS12, STIP1, SMURF2, ZXDC, RNF130, ARHGEF7, OSBP2, POLI, MMS19, OBI1, TM2D3, HOXA4, SLC25A37, TSHZ3, TRIM58, FEM1C, PPP2CB, HDAC2, ENC1, FBXO21, CCSER2, TWIST1, SLC6A6, SUB1, EIF3G, RAN, ZNF460, CCAR2, PARP1, PTPN1, ZNF764, CISD2, BSG, ZGPAT, NCEH1, MSRB2, TCERG1, MORF4L1, NCDN, PEX39, PPP1CB, SPESP1, TARBP1, NIPSNAP2, USP22, CHMP1B, HP1BP3, BOLA1, MTF1, CDK10, STMP1, DGKZ, RPL30, CHFR, MAP7D1, XYLT2, SHISA5, IST1, RNASEH1, UAP1L1, IRS2, MCM6, PWWP3A, PURB, PIP4K2A, LSM2, CGAS, IRF2BPL, USE1, POLR1H, CRTC3, HNRNPF, C15orf40, UBALD1, JUN, ZNF518A, CCDC57, CDK13, IPO9, SRSF2, PCF11, TMEM128, COX8A, NBN, MTMR10, CD22, ATP2A2, EXT1, SLC2A1, METTL25B, NFIL3, NPM1, IMPACT, EML5, PRP4K, KLF7, ACBD3, NBL1, NTNG2, TIAL1, COPE, SF3B1, UPF1, NFKBIZ, PTPN11, ZNF140, ALDH3A2, ALG13, FER, ARFRP1, PARVA, KEAP1, FMN1, RCCD1, TRIP4, CDKN2AIP, NUP98, ZBTB20, RPL27A, CST3, LTBR, ASXL1, DTNB, HDAC4, ERBIN, MAPK9, CDK9, CHD7, MKI67, DAZAP1, PDXK, PHTF1, AK6, CHAF1A, TRIM52, STXBP3, PMPCA, ARFGAP2, PIGG, PISD, MLLT10, NMNAT1, ZNF100, AVPI1, RUFY1, SLC12A2, ZBTB14, ADGRA3, SPIDR, GPN3, TRIM27, ZNF333, MTCH1, TSKU, ARF4, CUL1, UPF3A, DNLZ, CEP43, E2F5, DIAPH1, HNRNPU, EOGT, TARDBP, HUS1, MCL1, TTC27, RNF213, C19orf12, MACROH2A1, LMO7, HAUS8, PRKCH, USP39, ELP2, MND1, PTBP2, WDR82, ZFAT, SUGP2, SAP130, MRPS2, PGS1, UNC50, NSD2, MIER1, HHEX, UBTD2, PITPNM2, VPS37A, C2, PUM3, RBM3, SKA3, AMFR, HTR7, PURA, GEMIN4, UBE2V2, ADGRF3, BNIP3, CYTH2, SRPRA, PCID2, SLC35H1, NIPA1, C7orf25, CBX3, ADH5, ASXL2, PAX8, RAP2A, LTV1, MYL6B, AP2M1, NADK2, BOD1, KATNAL1, NR3C1, HSP90AA1, ICMT, RBM14, COPA, TUBB, PTPN21, SERPINB8, GNL3, PPP6R3, ADCY3, CNP, NAP1L4, ZNF653, SUN2, UBR5, LRRC37A3, PDE4DIP, UBE2D3, LENG8, MBOAT2, OPN3, GJC1, BICRA, NCOA5, CD2AP, SYNCRIP, SNX24, ETV3, DDX18, RRAGA, SLC16A1, DDR1, DENND6B, PRPS2, ATXN7, HIRIP3, RAPH1, ZNF23, CHIC2, TIMCC, SRSF10, IRGQ, RPP21, TSSK6, LETM1, MSL1, EIF2D, HNRNPAB, PRKAA1, ANKMY1, ATIC, PNN, SHLD2, VDAC2, NDUFA6, LMO4, HEATR3, ZNF217, AP2S1, TSEN15, TMX4, UAP1, KLLN, PPID, IKBKB, MRI1, CCNT2, COX20, MDC1, GBE1, BDP1, ARHGAP21, IRF2BP2, FXYD5, MALT1, CLIP1, TOP3B, ZNF707, ZC3H6, GPR150, ERMARD, GIN1, PTPRK, RAP1GDS1, ZNF48, STMN1, CKAP4, THUMPD1, SATB2, RPS5, YTHDF3, LEMD2, OSMR, TMED5, HYI, SLC25A23, JMJD1C, RPL8, ZNF438, ZNF384, PPP1R3B, RBM23, CHRAC1, CCDC92, WIPI2, SMCR8, TAGLN2, UBALD2, FBXO42, XRCC5, SH3RF1, SINHCAF, MIDN, PTPN18, MIB2, SF3A2, ITGB1, SESTD1, NOLC1, NRAS, CYC1, HNRNPD, XPO5, KPNA2, TXN, YTHDF1, MRPL53, CYREN, TXNL1, ATXN2, TTC17, DCUN1D1, NDUFV3, NFYC, CLK2, NARS1, SPACA6, TMEM259, WDR45B, TRIM26, NDE1, SMIM15, UQCR11, DHPS, SAMM50, RMDN1, PRNP, CLN5, DMAC1, GLRX5, CCDC138, TNRC6A, EIF3A, TMA16, MEF2D, GNB1L, PRKAB2, ZNF84, ETV4, TDP1, PSMA7, DIS3, PBLD, CCNDBP1, COQ8B, SLX9, SMC6, AGPAT2, MAPK8, YTHDF2, RPL37A, MACIR, ICE2, COX19, TRMT2A, TIMM44, RLIG1, DPY19L4, NIPAL2, NRIP1, SENP3, AKAP8L, FASTKD4, USP48, KPNB1, RAB34, FUCA2, TBCD, GRHL1, SNX5, TFAP4, NR4A2, USP40, TMX3, AGA, PDCD6, FOXO3, TRAF2, RBM39, RAB2A, ING5, GOLM1, VPS54, SREBF2, PRTFDC1, PITPNC1, MAK16, TBL1XR1, REEP4, RILPL1, SUMO2, ITGB8, GART, TRA2A, CREB1, ASAP1, DGCR8, GLI4, NSD1, MNT, ATP5F1C, ARHGEF1, VHL, RAB14, LRRFIP2, DUSP1, SEC24B, VARS1, SPC24, CD2BP2, PALLD, MYL12B, SESN1, SMG6, SHFL, GTPBP4, SFT2D1, PTGR3, PMS1, ABTB1, CCNG2, ADPRM, SGCB, MTG2, NFKB1, UBE2G2, ZBTB10, AADAT, KLC1, PSEN1, SCAF1, YTHDC1, UBE2E1, KCTD11, GGACT, ILKAP, TFDP1, ZNF248, CSDE1, GTF3C6, EPN1, RPL37, PPP2R3A, ERC1, GXYLT1, PEX2, MRTO4, UBIAD1, VCF1, EFNB2, PRC1, RCC1, CAPNS1, ZNF326, ANKRD17, CPSF7, DNAJA3, ATM, URI1, HSF2BP, DST, ETAA1, MORC2, BAZ1B, STX16, VPS51, NAT10, SFXN5, MAP3K2, DUS1L, PRH1, SURF6, NOL7, RABGGTA, SLC7A1, DIDO1, MICU3, EIF5A, RCN1, UBE2R2, FBXL5, PCYT1A, GLUD1, SPOCK1, BANP, MTHFD1, SQLE, ARSG, PUF60, SIRT1, SF3A3, PSMG1, AHRR, HERC1, BHLHE40, C6orf62, DGKH, CCNI, TEAD4, SELENOS, TINF2, ZNF517, RPS6, OTUD3, LARP4B, DMAC2, HARS2, TPT1, IGF2BP2, SCN1B, VAPA, ANAPC10, SPTSSA, RELA, MAGEF1, PIAS3, GSDME, ELAVL1, QSER1, NONO, NFKBIL1, UBE2J2, ASB1, DPY19L3, KIFC1, SLC35E1, MRFAP1, GRSF1, KIF18B, POLR2M, PRDM11, DDX39B, GTF3C2, XXYLT1, ODC1, ANKRD40, SLC25A10, NDUFAF3, ZNF316, SP3, TLNRD1, UTP4, ZNF24, PATZ1, CHMP7, CUL3, SRSF5, PDCD5, SPAG9, PGK1, WDR18, RNF126, EIF2S2, EHMT1, DENND4B, ITPR3, ANAPC5, EGLN3, GATAD2A, SMG9, BIRC5, FNDC3A, CTDSP1, NUDC, GDI2, NFKBIA, SBF2, RRP9, CUL7, DMWD, ETV5, PLEKHO1, ZNF623, SPAG1, ZNF397, SUPT16H, CCDC47, SRRM2, TCEA1, KCTD1, PHYKPL, DUSP28, SKIDA1, MRPL58, AMOTL2, ZNF250, ARL6IP4, RCOR1, LMNA, NR2C2, DDX5, AEN, LYPLA1, MCRIP1, ZEB2, IL6ST, ADD1, TXNL4A, MAP4K5, PIGO, HYAL3, STAT1, MORC3, EIF5, LRFN4, RALA, DNAJC8, NR1D2, PYGB, MAN1A2, SH3TC2, CHAMP1, SEMA4C, RFX3, NAPEPLD, RAD21, ARK2N, C6orf120, EPRS1, FAAP100, EIF4E2, LIG1, SCAMP3, U2AF1, SNRPA1, SPATS2, NFYA, E2F3, VPS36, CIC, IGF2BP3, SERPINE2, MRC2, FNBP4, SCAF4

Column: Supplemental_Table_S2.xlsx-PromoterPeaks_RNA-seq_Overlap-Unnamed_1
Genes (119): GBP2, MCF2L2, DIO2, MMP11, ADAMTS12, C1QTNF1, TRIM9, LGALS3BP, ZNF528, TNFRSF19, THBD, FLVCR2, GALNT12, ITK, ADAMTS5, MSX2, ST8SIA1, RAB27B, LIPH, PNRC1, LYST, L3HYPDH, HBP1, TMEM255B, SCG2, FGF14, IL32, ZFYVE1, TCP11L2, MYOZ2, ARL14, PLB1, GABARAPL1, SOD2, FBN1, FAS, KIAA1217, TMTC1, POPDC2, BMF, TNFRSF9, PROX1, MXD4, LSAMP, CCRL2, ATP8B4, ALDH1A1, TNFRSF14, DENND2C, IFIT2, FUCA1, RET, PTPRO, MAFB, BTG2, DUSP16, TPP1, MAP3K7CL, PTPRR, CCDC30, C6orf58, DDX60L, CSMD3, SESN1, PCDHGA1, PTGES, ISG15, CLCA2, PSD4, SLC12A8, LUM, NREP, SLC16A2, PLXDC2, FCRLA, SLAMF7, CP, EML1, RUNX2, H6PD, PLEKHA7, OLFML2B, NTN4, RASEF, LRRC15, TNIK, GCNT3, MAPRE3, RNASEL, ZSCAN31, TNFAIP6, SESN3, ID2, SRGAP3, TRPM8, PAM, LY96, PTGFR, ABCC3, LRRC17, ZNF641, KLHL4, TNIP3, HECW1, TUBA4A, KLHL24, POPDC1, SYT12, PKD1L2, SPATA18, TCN1, COL8A1, TRANK1, KIF6, IL15RA, GNS, HMGCL, SIRT4, LIPA

Column: Supplemental_Table_S2.xlsx-PromoterPeaks_RNA-seq_Overlap-Unnamed_2
Genes (98): GLIPR2, ST8SIA1, NINJ1, HECW2, OSGIN1, DRAM1, RMDN2, CTSS, MRAS, GABRA2, TNIK, ANGPTL2, IL1RAP, LGALS3, ANXA4, PANK1, RPS27L, MDM2, TTLL1, PRICKLE2, CTSA, KDM5B, TMEM87B, OPTN, KIF26B, LIN7A, IL31RA, CADPS, HSPB8, PLA2G4C, CLDN16, NMRK1, GLB1, BMF, FDXR, PROS1, RASGEF1B, MIMS2, TSPAN10, TRIM9, BBC3, LACTB, SLC46A3, ZSCAN31, EDIL3, CBLB, TNFRSF19, PAM, KITLG, HTATIP2, SLC41A2, LYST, GNAO1, EPB41L4A, PPM1H, DYNLRB1, SOX4, BHLHE41, ATP6V1G1, PIK3IP1, IL6, SOX5, ENTPD7, YPEL5, MFGE8, GXYLT2, LSAMP, UGCG, EGR2, ZNF497, DAAM1, NR3C2, DACT1, NREP, GNS, RBPMS, PIK3R3, CREBRF, ROR1, CDKN1A, KLF9, KLHL24, CACNA1C, CGB7, ITK, PTGFR, TMOD1, PSMB10, LIPA, THSD7A, FBN1, SLC25A20, HEG1, COL1A1, GALNT12, PPIC, SOD2, LRP1B

Column: Supplemental_Table_S2.xlsx-PromoterPeaks_RNA-seq_Overlap-Unnamed_3
Genes (56): RUNX2, HGSNAT, YPEL2, BMP1, KANK3, FTH1, GALNT2, GPC1, RIT1, RRAS, PSAP, GATA6, HMGCL, MAN2B2, BBC3, LIMK1, ARVCF, CYB5D2, RAB31, ALDH3B1, COL5A1, DCBLD1, SFXN3, CD276, PLXNB2, WFDC3, NPTXR, CACNA1C, SERPINH1, CCNG2, DOK6, PAPPA, YPEL5, TP53INP1, PSD4, CACFD1, FHDC1, XKR4, FBXO32, TAP1, ANKRD10, ABCA1, CP, H6PD, WNT9A, POU3F2, C11orf96, GPR153, DUSP16, GNS, GABARAPL1, LURAP1L, NKIRAS2, ADAM12, COXFA4L3, TAPBP

Column: Supplemental_Table_S2.xlsx-PromoterPeaks_RNA-seq_Overlap-Unnamed_4
Genes (16): B2M, TRPM8, ADAM12, SERPINH1, DCBLD1, MAF, BTBD19, CTSD, MLYCD, HGSNAT, GABARAPL1, DOK6, GOPC, ATP7B, DUSP16, ANKRD10

Column: Supplemental_Table_S2.xlsx-PromoterPeaks_RNA-seq_Overlap-Unnamed_8
Genes (42): C1QL4, CHAF1A, SLFN13, SLITRK3, MERTK, EZH2, CEP85, OPRD1, AKAP5, RFC3, MAFF, SGCZ, ACD, MAST1, NXPH2, CDK2, FST, SSUH2, EDN1, ZNF620, RAB28, CENPI, HMGN5, TPD52, TMEM71, TRABD2A, FANCA, ZNF730, SORBS3, AQP6, ZNF726, TRIM59, FREM2, GRK6, TOP2A, ETV4, SLAIN1, PSMC3IP, SH3GL3, TMEFF2, SPAG5, INCENP

Column: Supplemental_Table_S2.xlsx-PromoterPeaks_RNA-seq_Overlap-Unnamed_9
Genes (109): MCIDAS, TROAP, RAB38, CEP72, MYBL2, HAUS5, FKBP5, GTPBP3, ASPM, SEMA4F, E2F8, WDR62, PBK, CORO2B, MCM10, DIAPH3, KLHL23, ESPL1, LRRC20, RGMB, FANCI, FANCE, PCK2, BLM, SYNE2, GALNT13, PM20D2, SAPCD2, TONSL, SLC8A1, ADAM11, UBE2S, ANO8, PIF1, MESP1, ETV5, LRRC8C, CCNA2, LRRC8B, HMGB2, DEPDC1B, STIL, PHF19, ZNF367, POC1A, RHEBL1, RPS6KA5, HMMR, PLS1, FAM111B, NBEAL2, SLITRK5, SHROOM1, WDFY2, SIX4, LMNB2, DZIP1L, PSAT1, BUB1, KIF11, SSRP1, DCLRE1B, SLFN11, ARL6IP6, NFIB, KCNK13, C5orf34, HELLS, CEP55, MUC1, MACROD1, ST6GALNAC5, E2F1, CENPH, VAX1, NEURL1B, PHGDH, POLQ, NET1, CDCA7, FBXO43, IQGAP3, CDCA7L, NCAPD2, CDK1, C18orf54, BDH1, ATAD5, CDCA5, KIF14, CPAP, EXO1, MCM2, KIF22, CENPM, ELAVL2, CCDC150, NCAPH, OTUD7A, DNMBP, RAD54L, KHK, CDKN2D, BARD1, DNMT1, LMNB1, DBF4B, ORC1, CIT

Column: Supplemental_Table_S2.xlsx-PromoterPeaks_RNA-seq_Overlap-Unnamed_10
Genes (73): PYCR1, HJURP, NR2F6, IGFBP1, CDH4, BRI3BP, DDX11, PAQR4, GRK6, CD274, RECQL4, ANP32E, TMEM201, SLC25A10, CHTF18, E2F2, ZNF664, CDT1, BCL2, POLD1, PKN3, TRABD2B, AXL, IL11, DOK1, SAMD1, FAM222A, KCTD15, MAFF, ETV4, PLK1, RBPMS2, RRM2, NCAPG2, ANO1, ITPRIPL1, ETV5, TRABD2A, FBLN7, ARHGAP33, ECT2, MTHFD2, FGFR4, WDR90, TK1, TPD52, E2F8, DERL3, NEIL3, SLCO4A1, KIF21B, DNMT1, PHF19, NPAS2, TONSL, ADCY3, NFIB, PHF10, ST6GALNAC5, ATAD2, INCENP, DGAT1, ERRFI1, CDC20, C21orf58, UBE2C, ANLN, FBXO5, TCF19, ASF1B, GPR3, NCAPG, AUNIP

Column: Supplemental_Table_S2.xlsx-PromoterPeaks_RNA-seq_Overlap-Unnamed_11
Genes (11): MXD3, MZT1, CDT1, SUV39H1, S1PR1, GINS4, NFIB, KIFC1, PRC1, DGAT1, DPF1

Column: Supplemental_Table_S2.xlsx-PromoterPeaks_RNA-seq_Overlap-Unnamed_12
Genes (27): CLSPN, RRM2, SKA3, SLC25A10, ECT2, TFAP4, FGF5, EZH2, PRC1, ETV5, MXD3, CHAF1A, ETV4, REEP4, KCTD15, LMNB1, RGMB, MSH5, TMPO, MND1, TONSL, KIFC1, CDKN2D, PIM1, ADCY3, KIF18B, FBXO5

Column: Supplemental_Table_S3.xlsx-H4ac_Increased_UP-genes-SYMBOL
Genes (189): ATP2B4, MEGF10, AKAP6, RUNX2, CSMD3, CDH8, CTSD, FANK1, PPP2R2B, ELF3, SNAI2, DISP1, SLC43A2, PRUNE2, RHOU, PLIN4, HNMT, MAF, SLC44A5, DISC1, OLIG1, C1orf198, ITGA1, ATOSA, BMF, C14orf132, COL28A1, SYTL2, MUC19, TNIK, GRIK2, KITLG, DACT1, HSPG2, CCDC30, NPTXR, TRIB2, ACKR3, COL18A1, RBMS3, SULF2, PLA2G4A, TLR4, SPOCK3, RBPMS, RAB11FIP4, ADPRH, NALCN, THSD7A, ST3GAL5, ID3, TMEM229B, NRP2, PTPRN, KRTAP5-1, NFASC, HLA-DOA, SIPA1L2, KCTD16, LZTS1, ADAMTS15, PDGFD, SYNE1, FAM13C, CACNA2D2, ATP10B, PLEKHG1, THBD, LDLRAD4, ADCY1, ZDHHC1, STON1, YPEL2, RYR2, CXXC5, ARHGAP26, DNAL4, COL1A1, CDH18, SNN, DENND2C, NEO1, LSAMP, ERVV-1, GPC1, GPRC5B, F11R, NGF, XKR4, MCC, ARID5B, PLXDC1, GOLGA7B, MFGE8, PLCB1, CCDC148, PTCHD4, THBS2, ARVCF, KIAA1217, EPHA4, IFITM10, DAAM1, KIAA1671, TTLL7, PPM1H, TTLL1, FAM78B, PCDHGC5, HES2, LRRC15, KLHL24, COL4A6, MICALL2, PRICKLE2, DNAH1, PDLIM1, BTG2, BBS2, ZNF608, SYNGR1, KALRN, PIEZO2, PCSK5, LIPA, SAMD11, DYRK1B, ADAMTS2, NCKAP5, CCNG2, CCL2, ELFN2, DAPK1, CLSTN2, GPR157, LOXL4, CRISPLD2, LRRC7, ABCA12, VPS41, PLEKHA7, CRYAB, SPOCK1, DAB2, KANK3, SEMA3C, NREP, OLFML2B, IKZF2, SUMF1, GRIP1, TRIM9, ADAMTS14, PYROXD2, SRGAP3, CYP4F2, SORCS3, DLEU7, RECK, TSGA10, GPRC5C, DOK2, SOX4, COL22A1, GABARAPL1, VASH1, ROR1, C11orf96, CAMK1D, CACNA1C, SLC44A3, MIMS2, PSAP, AQP1, MMP24, HBP1, MSX2, SIRPA, MAP7D2, QPCT, WNT9A, MAGI2, ICA1, DYSF, JAG1, MRAS, EIF2AK3, FAT4, RARB

Column: Supplemental_Table_S3.xlsx-H4ac_Decreased_DOWN-genes-SYMBOL
Genes (132): C21orf58, CENPH, ZNF726, ARID3B, NET1, RRM2, CDC25C, EGFR, MOB3B, RAB3B, ATP8A2, FZD8, TROAP, KCTD15, FAM111B, PRC1, NXPH2, KNTC1, LRRC8C, NFIB, TOP2A, UCP2, CEP55, ATAD5, SLC8A1, EDN1, AURKB, NCAPG, FBLN7, TMPO, TGM2, ASRGL1, DNMBP, CDKN2D, RHEBL1, TP73, FANCA, ADRB2, ASF1B, PLK1, CCNA2, HPDL, E2F2, MME, HMGB2, MZT1, NXPH4, ANO1, SLFN11, ASPM, CLSPN, E2F1, SP8, TIE1, NCAPG2, INCENP, NEDD4L, UBE2C, TRABD2A, CHAF1A, C5orf34, ANTXR2, TUBB6, PAQR4, LMNB1, DERL3, FREM2, CYB5R2, EMP1, CDK6, PDE4D, MND1, SLC43A1, CITED4, BUB1, ANP32E, MCM2, NEURL1B, GABRB2, SLC7A11, SCN5A, E2F8, TK1, KIF21B, CDH4, AKAP5, SPAG5, ITGA10, ZNF730, XRCC2, ARHGEF39, SKA3, FBXO43, ELAVL2, SH3RF3, ESPL1, SPRY4, HJURP, CDCA8, FKBP5, RPS6KA1, SGCZ, KIF14, DLC1, SKP2, RAD54L, NEIL3, CCDC85C, ZNF695, CDCA7, CIT, DOCK4, APLN, MYBL2, SUV39H1, ESR2, ZIC5, DNMT1, SLITRK5, BZW1, KLHL23, MXD3, IQGAP3, ETV1, AUNIP, KCNK13, BDH1, CD274, SLC7A2, KIF18B, MYB, PLXNA2
